Paper: PMC6891806
Source: Rummagene, which extracts columns of genes from supplementary tables. Genes are given as human symbols even where the study used another organism, and not in the table's order.

Column: molecules-24-04082.nxml--Cage
Caption: to 5000 mg/kg dosage. Thus, both compounds were considered safe and of low toxicity (**Table 4**)  The lethal dose (LD50) study of compound 5aControlC1C2C3C4C5C6
Genes (5): C2, C3, C4A, C5, C6
